Paper: PMC13616372
Source: Rummagene, which extracts columns of genes from supplementary tables. Genes are given as human symbols even where the study used another organism, and not in the table's order.

Column: ADVS-9999-e77736-s001.docx-3-Corresponding_TF_names
Genes (10): LBX1 YY2 ZNF684 MXI1 HMBOX1 ZBTB7C HIF1A ZNF282 MSANTD3 ZNF317

Column: ADVS-9999-e77736-s001.docx-5-Highlight
Genes (5): KLF4 BACH1 ZNF740 ZNF135 ZKSCAN1

Column: ADVS-9999-e77736-s001.docx-5-Corresponding_TF_names
Genes (10): ZNF740 RFX7 PRDM1 ZBTB32 NR1I3 ZKSCAN1 ZBTB14 TCF7 ZSCAN4 PLAGL1

Column: ADVS-9999-e77736-s001.docx-6-Highlight
Genes (5): TBP ZNF274 NFIL3 ZBTB12 RUNX1

Column: ADVS-9999-e77736-s001.docx-7-Highlight
Genes (5): ZFX TCFL5 TEAD2 BACH1 ESR1
